Gene lists read by software from the paper's tables and supplementary files (Rummagene). Names were converted to human gene symbols, whatever the organism studied; row order is not kept.

Genes (174): NR4A2, CSF1, TGFBR1, HIF1A, ICAM1, SOCS1, IL1R1, NR4A1, CCL19, CCL4, CCL16, MYD88, GSTP1, PTGER2, IRAK2, CXCL5, SOD1, LCN2, PCK1, RETN, TGFB2, MMP13, IL24, IL15, C3, CREB1, CCL20, IRAK1, CCR7, CCR5, REL, CCL5, SOX9, CD4, F2, CXCL13, RELA, TNFRSF1A, EGF, CCR1, PSMD3, TRAF1, NOD2, STAT1, CCL23, VEGFA, CCL7, JAK2, PIM3, INSR, CCR4, HLA-B, SGK1, HRH3, CCL18, PIM2, TRAF2, CD8B, BCL6, TGFB1, TLR6, MUC5AC, EGR2, C5, PTGER1, TLR4, MALT1, PLAT, HLA-A, RELB, MTHFR, CCL13, TLR7, CCL22, TNFRSF17, NR2C2, TLR3, IL17A, CD83, PPARG, CXCL3, IL6, CD40, CCR6, IKBKB, CCL17, IL1B, MMP1, SERPINE1, RIPK1, PLA2G2D, CCL15, CD14, CSF1R, EDN1, VCAM1, STAT3, SOCS3, CCL8, IL12B, IGFBP1, IL6ST, TNFRSF10A, LTA, TRAF3, BCL3, CXCL1, CCR9, IFNG, CCN2, IRF1, MAPK8, TNF, PIM1, CASP1, LTC4S, ADRB2, TIRAP, AKT1, CXCL2, IGFBP3, CYSLTR1, CCL2, TLR2, IL2, JUN, TLR8, TNFRSF10B, LTB4R2, IL10, TLR1, PLCB4, CCL11, TP53, IL2RA, MAP3K1, CCL21, IL6R, CD8A, CSF2, CXCL8, C5AR1, NFKB2, NFKB1, IGFBP2, IL1RN, MMP2, MMP9, CCR8, EGFR, RARA, NR3C1, CCL25, FOS, TRAF5, TNFSF18, IL5, SOD2, CCR2, UBC, CCR10, CCR3, NOS2, BCAM, MAPK1, CRP, TRAF6, IL4, SELE, PTGS2, CLEC7A, CCL3, TBP, MMP3
Column: v1.xml-Table_1-Gene_Symbol

Paper: PMC5330851
